Source: Rummagene, which extracts columns of genes from supplementary tables. Genes are given as human symbols even where the study used another organism, and not in the table's order.

Genes (32): AIM2, CASP1, CASP3, CASP4, CASP5, CASP6, CASP8, CASP9, ELANE, GPX4, GSDMA, GSDMB, GSDMC, GSDMD, IL18, IL1B, IL6, NLRC4, NLRP1, NLRP2, NLRP3, NLRP4, NLRP6, NLRP7, NOD1, NOD2, PLCG1, PRKACA, PYCARD, SCAF11, TIRAP, TNF
Column: Table_4.XLSX-Sheet1-Table_S4_The_survival_analyses_of_the_pyroptosis-related_mRNAs; Table_1.XLSX-Sheet1-Table_S1_Detail_gene_symbols
Caption: Click here for additional data file

Paper: PMC8924451
